Paper: PMC10510295
Source: Rummagene, which extracts columns of genes from supplementary tables. Genes are given as human symbols even where the study used another organism, and not in the table's order.

Column: 12915_2023_1698_MOESM2_ESM.docx-0-Gene
Caption: Total RNA was isolated and reverse-transcribed using a reverse transcription system (DP4**1**)  Additional file 2: Supplemental Table 1. List of primers used for the PCR analysis
Genes (6): SCD GAPDH FASN PNPLA2 ACLY FABP3
